Paper: PMC11445517
Gene lists read by software from the paper's tables and supplementary files (Rummagene). Names were converted to human gene symbols, whatever the organism studied; row order is not kept.

Column: 41598_2024_Article_73615.nxml-Table_1-Features
Genes (5): CFD CRYGD MITF PDC SERPINF2
